Paper: PMC10935670
Source: Rummagene, which extracts columns of genes from supplementary tables. Genes are given as human symbols even where the study used another organism, and not in the table's order.

Column: SC-015-D3SC06341K-s001.pdf-0-S3
Genes (7): RPS5, RPS28, FAU, HTR1E, RPS25, RPS27, RPS15
